Gene lists read by software from the paper's tables and supplementary files (Rummagene). Names were converted to human gene symbols, whatever the organism studied; row order is not kept.

Genes (34): RAD21 RFC4 MED4 DMAP1 SMC4 MCM3 SMC2 CLEC14A DBF4 SUPT5H CHTF8 SMC1A GTF2H1 EXOSC6 CDC45 MCM4 EIF3B CDC6 ORC5 ORC2 ORC3 PDCD11 TRMT61A SMC3 DCP2 PCF11 CDC7 MCM10 CDC37 NOP2 USP6 RFC2 WDR82 RFC5
Column: pgen.1007006.s005.xlsx-Low_copy_number_Hits-Unnamed_7
Caption: number, were further validated by measuring rDNA copy number in two additional biological replicates (**S1 Table**)  rDNA copy number, and karyotyping of Chromosomes XII and XIII in the top hits.The tabs labeled “Low copy number hits” and “High copy number hits” contain rDNA copy number measurements in 2 additional biological replicates, and at permissive temperature, and karyotyping of Chromosomes XII and XIII in the top low and high copy number hits respectively. The tabs labelled “Low copy multiple” and “High copy multiple” summarize rDNA copy number changes in mutants with multiple alleles/isolates in the low copy number and high copy number hits respectively.(XLSX)  Click here for additional data file

Genes (40): SEC61A1 SUMO1 TAF10 BMS1 RFC5 DHX8 PPP1R7 WDR82 UBA1 SEPTIN7 TAF8 ANAPC11 DNA2 TAF12 TPI1 SBDS SF3B3 HSPE1 TAF5 VCP PSMC5 EMG1 CCT4 FBXW7 POLR2B MCM2 BET1 ZPR1 USP6 POLR2E RRP1 MOB2 EYA1 XPO1 RRN3 CNOT1 DDX19B RPTOR CKS1B CCT6A
Column: pgen.1007006.s005.xlsx-High_copy_number_Hits-Unnamed_7

Genes (25): PCF11 ORC3 MED4 MCM10 SMC3 RFC5 SMC1A RFC4 RFC2 NOP2 USP6 GTF2H1 ORC2 CDC7 DMAP1 CHTF8 CDC37 WDR82 MCM3 DBF4 DCP2 PDCD11 CLEC14A SMC4 MCM4
Column: pgen.1007006.s005.xlsx-Low_copy_multiple-Unnamed_7

Paper: PMC5617229
